Paper: PMC7251378
Gene lists read by software from the paper's tables and supplementary files (Rummagene). Names were converted to human gene symbols, whatever the organism studied; row order is not kept.

Column: mmc1.docx-0-Gene_Name
Genes (9): ALB ITGAV NOTCH1 ITGB5 HES1 SOX9 ITGB3 HPRT1 KRT19
